Paper: PMC3310003
Gene lists read by software from the paper's tables and supplementary files (Rummagene). Names were converted to human gene symbols, whatever the organism studied; row order is not kept.

Column: pone.0033054.pdf-3-Sequence
Genes (5): CD82, CRYBG1, DENND2B, MMP11, SDCBP
